Paper: PMC3288295
Source: Rummagene, which extracts columns of genes from supplementary tables. Genes are given as human symbols even where the study used another organism, and not in the table's order.

Column: v1.xml-Table_3-Involved_genes
Genes (25): DPP6, TFG, USH2A, SP100, PRKN, CDH15, ADGRG7, MAP2K5, CACNA2D3, NEDD9, MSR1, GRID2, CAT, SIPA1L2, TET2, AGBL4, PPP3R1, GNPDA2, EFNA5, SMARCA2, ZFAND5, DNM3, PGLYRP4, PLEK, SMAD3
